Paper: PMC11313960
Source: Rummagene, which extracts columns of genes from supplementary tables. Genes are given as human symbols even where the study used another organism, and not in the table's order.

Column: sciadv.adn0414_sm.pdf-2-Gene
Genes (6): EXOSC10, EXOSC2, EXOSC8, EXOSC9, IDH1, IDH2
